Paper: PMC4754746 (part 1 of 4)
Gene lists read by software from the paper's tables and supplementary files (Rummagene). Names were converted to human gene symbols, whatever the organism studied; row order is not kept.

Column: srep21181-s9.xls-Female_biased-Supplementary_Table_8_Female_biased_expression_genes_between_brain_region_at_adulthood_stage
Caption: Supplementary Dataset 8
Genes (490): ABHD14A, ABHD14A-ACY1, ABHD17A, ABHD8, ACOT7, ACTA1, ACTL6B, ACTR1B, ACY1, ADAP1, ADISSP, ADRM1, AGAP3, AIP, AK1, ALDOA, ALKBH7, ANAPC11, ANTKMT, AP1S1, AP2S1, APRT, ARF5, ARHGDIA, ARHGDIG, ARL2, ARL6IP4, ARMC6, ASPDH, ASPHD1, ASPSCR1, ASS1, ATG4D, ATP5F1D, ATP6V0B, ATP6V0C, ATP6V0D1, ATP6V0E2, ATP6V1F, AURKAIP1, BAD, BAIAP2L2, BBLN, BLVRB, BORCS8, BRSK1, BSG, BST2, BTBD2, C11orf68, C12orf57, C19orf25, C1QTNF4, C8orf82, C8orf90, CA11, CA4, CALY, CARMIL2, CASKIN1, CCDC106, CCDC124, CCDC85B, CCK, CCKBR, CCNO, CD320, CDC34, CDH22, CDK5, CEND1, CENPX, CFAP73, CHCHD6, CHLSN, CHRM1, CHST2, CIAO2B, CIAO3, CITED4, CKB, CLDN5, CLEC3B, CLPP, CLTB, CNIH2, COMTD1, COPE, CORT, COX19, COX4I1, COX5A, COX5B, COX6A1, COX8A, COXFA4L2, CPLX1, CRIP2, CTU2, CTXN1, CUEDC2, CUTA, CYC1, CYGB, DBP, DCTN3, DCTPP1, DDX49, DEAF1, DGCR6L, DIPK1B, DMTN, DNAJC30, DRAP1, DSE, DUSP2, DUSP23, DUSP26, DUSP8, ECSIT, EEF1A2, EEF2, EGFL7, EGR4, EIF3G, EIF5A, ELOB, EMC9, EMX1, ENDOG, EOLA1, EPN1, EXOSC4, EXOSC5, FAAP20, FAM163B, FAM89B, FARSA, FAU, FBXL15, FBXL16, FBXO44, FBXW5, FIBP, FIMP1, FIS1, FKBP8, FN3K, FNDC4, FSD1, FUT5, FXYD7, GABRD, GADD45G, GADD45GIP1, GAPDH, GARIN5A, GDAP1L1, GDF9, GET3, GFUS, GIPC1, GNA15, GNG13, GNG3, GP1BB, GPR137, GPR162, GPX1, GPX4, GSTA1, GSTP1, GUK1, H1-10, H2AC25, HAGH, HBQ1, HCFC1R1, HMGA1, HPCA, HPCAL1, HRAS, HSD11B1L, HSPB1, HSPBP1, ICAM5, IFI27, IGFBP2, IGFBP6, IL34, INO80B, IRF2BP1, IRF3, ISG15, ISOC2, ITPKA, JMJD8, JUND, KATNB1, KCNAB2, KCNF1, KCNN1, KCTD13, KCTD17, KIF17, KLHDC3, KPTN, LAGE3, LAMTOR4, LDOC1, LENG1, LIN7B, LKAAEAR1, LMAN2, LMTK3, LRP3, LRRC24, LRRC73, LSM4, LY6E, LY6H, LYPLA2, MACROD1, MAF1, MANBAL, MAP1LC3A, MAP1S, MAP2K2, MAP3K10, MAPK8IP2, MARCHF2, MATK, MCRIP1, MCRIP2, MDH2, MESP1, METRN, METTL26, MGST3, MICOS13, MIF, MPG, MRPL14, MRPL23, MRPL28, MRPL34, MRPL38, MRPL4, MRPL41, MRPL54, MRPL55, MRPS12, MRPS18A, MRPS34, MTLN, MYADML2, MYG1, MYPOP, MZT2B, NAA38, NANOS3, NAPRT, NAT14, NDUFA11, NDUFA13, NDUFA3, NDUFAF3, NDUFB10, NDUFB11, NDUFB7, NDUFB8, NDUFC2-KCTD14, NDUFS8, NDUFV1, NECAB3, NELFB, NEURL1, NEUROD2, NFKBIL1, NGB, NHP2, NME3, NOP53, NOSIP, NPAS1, NPB, NPM2, NPM3, NR1D1, NR1H2, NR2F6, NRGN, NRSN2, NSMF, NT5DC2, NT5M, NTHL1, NTMT1, NUBP2, NUDT14, NUDT16L1, NUDT22, NUMBL, OAZ1, OTUB1, OXLD1, PAFAH1B3, PALM, PAM16, PARD6A, PCSK1N, PCYT2, PDXP, PDZD4, PEX16, PFN1, PGLS, PGP, PHLDA2, PHPT1, PHYHIP, PIN1, PITPNM1, PKIG, PLEKHJ1, PLEKHM2, PLPP7, PLPPR3, PNMA6A, PNMT, POLR2I, POLR2L, POMC, POP7, PPDPF, PPFIA3, PPP1CA, PPP1R14B, PQBP1, PRDX2, PRDX5, PRKAR1B, PRR19, PRRT1, PRSS3, PSD, PSMD8, PSMG3, PTGES2, PTMS, PTP4A3, PTRH1, PWWP2B, PXMP2, PYCR3, RAB3A, RAB4B, RABAC1, RAC3, RAMP1, RASD1, RASL10A, RASSF7, RBP4, REEP6, REX1BD, RHBDD2, RILP, RNASEK, RNF187, RPL18, RPL18A, RPL28, RPL29, RPL36, RPL8, RPP25, RPRML, RPS10, RPS15, RPS16, RPS19, RPS19BP1, RPS4X, RPS5, RPS6KA4, RRP9, RSPH9, RTBDN, RTN2, RUNDC3A, RUVBL2, SAMD14, SCAF1, SCAND1, SCYL1, SDHAF1, SELENOM, SELENOW, SEMA6B, SEPTIN5, SERPINF1, SF3B5, SH3BP1, SH3GLB2, SHD, SHISA8, SIRPB1, SIRT6, SIVA1, SLC25A10, SLC25A11, SLC33A2, SLC66A2, SMIM29, SMIM45, SNAPC2, SNCB, SNRPB, SNX17, SPATA2L, SPATC1L, SPINT2, SSBP4, SSNA1, SSR4, ST6GALNAC6, STARD10, STK11, STK32C, STMN3, STOML1, STUB1, SURF2, TATDN1, TCEA2, TEN1, TESC, TFPT, THAP7, THOP1, TIMM13, TIMM17B, TLE5, TMED3, TMEM141, TMEM160, TMEM240, TMEM54, TMEM59L, TOM1, TPGS1, TPI1, TRAPPC2L, TRAPPC5, TRIR, TSR3, TSSC4, TTC9B, TTLL12, TWF2, UBALD1, UBE2M, UBE2S, UBL4A, UBL7, UBXN6, UCHL1, UQCC3, UQCR11, UQCRC1, USE1, VGF, VPS28, VPS37D, VPS51, VSTM2L, WDR18, YDJC, YIF1A, YJEFN3, ZBTB45, ZNF358, ZNF444, ZNF579, ZNF688, ZNF771, ZNF787, ZNHIT2, ZNRD2

Column: srep21181-s9.xls-Female_biased-Unnamed_4
Caption: Supplementary Dataset 8
Genes (68): ACSL4, ARHGDIG, ARL4D, B3GALNT1, B4GALT6, BAG4, C1QTNF4, CALM2, CAMLG, CARTPT, COX5A, CRYM, CTXN1, DRD1, EIF1AX, EIF4A2, ELAVL2, ELOVL4, EPHX4, GABRA5, GLRX2, GPR12, GPR158, GREM2, GSTM1, GUCY1B1, HPRT1, HSPA13, KCTD8, KRT222, MAP2K1, MOB4, MRAP2, MTPN, NAP1L2, NAP1L3, NDFIP1, NDUFAF4, NGEF, NUDT11, PEG3, PGRMC1, PJA2, PLCB1, PRDX5, PREPL, PRPS2, PVALB, QPCT, RAB2A, RALYL, RASGRP1, RIT2, RXFP1, SCG5, SLC2A13, SMIM24, SNX10, TFPT, TMEM160, TMEM70, TOMM70, TRUB1, TSNAX, TSPAN13, TSPYL1, TUSC3, YPEL5

Column: srep21181-s9.xls-Female_biased-Unnamed_12
Caption: Supplementary Dataset 8
Genes (212): ABHD17A, ADAP1, AK1, ALKBH7, ANTKMT, APLP1, APOE, ARHGDIA, ARHGDIG, ASPHD1, ASPSCR1, ATP5F1D, ATP6V0C, ATP6V1F, AURKAIP1, BAD, BBLN, BCL7C, BSG, C19orf53, C19orf81, C1QL1, C1QTNF4, C2CD4C, CA11, CALY, CARMIL2, CCDC106, CCDC124, CCDC85B, CD320, CDC34, CDC42EP1, CDKN1C, CDKN2D, CEND1, CENPB, CHADL, CHLSN, CITED4, CLDN5, CLMB, CLPP, CLTB, CORT, COX19, CPLX1, CPLX3, CRIP2, CTSD, CTXN1, DBP, DMTN, DNAL4, DOHH, DRAP1, EEF1A2, EEF1G, EFHD2, EIF3G, EIF5A, EMC10, EMC6, EPN1, EXOSC5, FAM163B, FAM181B, FAM89B, FIMP1, FKBP2, FKBP8, FN3K, GADD45GIP1, GAMT, GNB2, GP1BB, GSTA1, GSTM1, H1-10, H2AC25, H2AX, HBQ1, HCFC1R1, HES4, HES6, HPCA, HPCAL1, HSD11B1L, HSPBP1, ICAM5, INAFM1, INO80E, IRF2BP1, ITPKA, JOSD2, JUND, JUP, KCNF1, KCTD13, KCTD17, KLF16, KRT17, LRFN4, LRP3, LRRC24, LSM4, LY6E, LY6H, MAF1, MAP1LC3A, MAP1S, MAP3K10, MAPK8IP2, MAZ, MBD3, MCRIP1, MCRIP2, METRN, MGMT, MICOS13, MID1IP1, MRPL34, MRPL4, MRPL41, MZT2B, NAT14, NDUFAF3, NDUFC2-KCTD14, NELFB, NICOL1, NKX6-2, NLRP2, NOP53, NPDC1, NR1H2, NRGN, NT5C, NUBP2, NXPH4, OTUB1, PALM, PCSK1N, PDZD4, PEX39, PFN1, PGLS, PGRMC1, PHLDA3, PNMT, PPDPF, PPP1CA, PPP1R12C, PPP1R14A, PPP1R35, PRR7, PRRT1, PSENEN, PTGDS, PTMA, PTMS, R3HDM4, RAD23A, RARRES2, RASL10A, RBM42, RNF208, RPL27A, RPL29, RPRML, RTP5, SCAF1, SCAND1, SDF2L1, SEMA6B, SEPTIN5, SLC2A4RG, SNAPC2, SNCB, SNTA1, SPEF1, SPINT2, SSBP4, STK11, STMN3, STOML1, SYNGR2, TFPT, THAP7, THEMIS, TIMM17B, TMEM160, TNNT1, TPGS1, TRAPPC6A, TRIR, TSC22D4, TSR3, TST, TTC9B, UBALD1, UBE2M, UBE2S, UBXN1, UBXN6, VPS51, VSTM2L, ZNF358, ZNF385A, ZNF428, ZNF579, ZNF771, ZNF787

Column: srep21181-s9.xls-Female_biased-Unnamed_16
Caption: Supplementary Dataset 8
Genes (113): ABHD17A, ACHE, ADM5, AGPAT2, ALKBH7, ANTKMT, ATP5F1D, AURKAIP1, BAD, BCL7C, C19orf25, C1QTNF4, C2CD4C, C8orf90, CALB1, CALB2, CALY, CBLN4, CCDC85B, CDC42EP5, CDH22, COX4I2, CRABP1, CRIP2, CTXN1, CYGB, CYP26B1, DGCR6L, EEF1A2, EGFL7, EXOSC5, F12, FAM163B, FBXL15, FKBP8, FUT5, GABRD, GADD45G, GADD45GIP1, GAL, GARIN5A, GDAP1L1, GP1BB, GSTM1, H1-10, H2AC25, HES4, HPCAL1, HSD11B1L, IGFBP6, ISG15, ITPKA, JOSD2, KISS1R, LKAAEAR1, LSM4, LY6H, MAP1LC3A, MCRIP1, MCRIP2, METTL26, MICOS13, MIF, MPG, MT1H, MZT2B, NAPRT, NDUFA11, NECAB2, NGB, NICOL1, NPB, NPPC, NTHL1, NTSR1, NUBP2, OPRK1, OXLD1, OXT, PAFAH1B3, PCSK1N, PNMT, POMC, PPP1R14B, PRR7, PRSS56, RABAC1, RAC3, RHBDL1, RPRM, SCAND1, SCGB3A1, SELENOM, SIVA1, SNCB, SNCG, SPATC1L, SSBP4, STUB1, TIMM17B, TMEM158, TMEM160, TPGS1, TRAPPC5, UBE2M, UBE2S, UQCC3, UTS2B, VGF, VSTM2A, VWC2, ZCCHC12, ZNF771

Column: srep21181-s9.xls-Female_biased-Unnamed_20
Caption: Supplementary Dataset 8
Genes (28): APLP1, ATP1A3, C1QL3, C3orf80, CHGB, DIRAS2, EEF1A2, EPCAM, FAM163B, GDA, GSTA1, GSTM1, IPCEF1, KCNV1, KIF25, LMTK3, MSC, NLRP2, NUDT4B, PKD2L1, PRKAR1B, PRKCG, PRR36, PTER, PWWP3B, SIRPB1, SMIM24, VGF

Column: srep21181-s9.xls-Female_biased-Unnamed_24
Caption: Supplementary Dataset 8
Genes (75): ADAP1, AGPAT2, ANTKMT, APLP1, ARHGDIG, AURKAIP1, BBC3, BBLN, C1QTNF4, CARMIL2, CCDC85B, CCN3, CCNO, CHLSN, CITED4, CLTB, CPNE7, CRYM, CTXN1, CYB561, DOHH, DRAP1, EEF1A2, EPCAM, FAM163B, FKBP8, FOXO6, GADD45GIP1, GPR6, GSTM1, H1-10, HPCA, ICAM5, ISG15, ISLR2, KCTD13, KLF16, LMTK3, MAP1LC3A, MAPK8IP2, METTL26, NAPRT, OAZ1, OTUB1, PCSK1N, PHYHIP, PIN1, PNMA6F, PPFIA3, PRKAR1B, PRRT1, PTMS, PYDC1, RAC3, RASD1, RASL11B, RBP4, RGS14, RPRML, SELENOM, SIRPB1, SNCB, SNCG, SPATC1L, SPINT2, STMN3, STUB1, SYT5, TFPT, TMEM200C, TMSB10, TPGS1, TSR3, UBALD1, UBE2S

Column: srep21181-s9.xls-Female_biased-Unnamed_36
Caption: Supplementary Dataset 8
Genes (100): ARHGDIG, BHLHE22, C11orf87, C1QL3, C3orf80, CBLN4, CCDC85A, CCDC85B, CCN3, CCNI, CHLSN, CITED2, CITED4, CLVS2, CRTC1, CTXN1, CYGB, CYP26B1, DBP, DLGAP1, DMTN, DRAP1, EEF1A2, EGR3, ELK1, EPCAM, FAM163B, FAM174A, FAM240C, FBXL17, FKBP8, G3BP2, GABRA1, GADD45GIP1, GSTM1, GUCY1B1, HPCA, HPCAL1, HTR1A, HTR2A, IDS, IER5, ISG15, KCNJ3, KCNV1, KLF16, LMTK3, MAPK8IP2, MATK, MEF2C, MT1G, MZT2B, NANOS3, NAPRT, NDUFA13, NDUFC2-KCTD14, NGB, NPPA, NRN1, NUDT4B, OAZ1, PCDH8, PCSK1N, PGAM1, PGRMC1, PIN1, PKIG, POU3F1, PPP3CB, PRKAR1B, PRRT1, PTMS, PTPRN2, PWWP3B, PYDC1, RASD1, RBP4, RGS4, RPL18A, RPRML, RSPO2, SELENOM, SERTM1, SIRPB1, SMIM24, SNCB, SOWAHA, SPINT2, SPRYD3, STS, TAFA2, TFPT, TMEM160, TRHDE, TRNP1, TRUB1, UBE2M, UBE2S, VSTM2A, YWHAG

Column: srep21181-s9.xls-Female_biased-Unnamed_40
Caption: Supplementary Dataset 8
Genes (73): ABHD17A, ALKBH7, ANTKMT, ARHGDIG, ATP5F1D, BBLN, C1QTNF4, CCDC124, CCDC85B, CCNI, CD320, CHLSN, CITED4, CLDN5, CPLX1, CTXN1, DBP, DCK, DIRAS2, EEF1A2, EPCAM, EXOSC5, FAM162B, FAM163B, FBXL15, FKBP8, FUT5, GADD45GIP1, GNA15, GP1BB, GSTA1, GSTM1, GUK1, H1-10, H2AC25, HPCA, KCNF1, KCTD13, LY6D, LY6H, MAPK8IP2, MATK, MCRIP1, MCRIP2, MIF, MSC, MZT2B, NANOS3, NAPRT, NDUFB7, NRGN, NUBP2, OTUB1, PCSK1N, PGAM1, PPDPF, RPL29, RPS15, SCAND1, SELENOM, SIRPB1, SPATC1L, STUB1, THEMIS, TMEM160, TPGS1, TRAPPC5, TTC9B, UBE2S, ZNF213, ZNF358, ZNF524, ZNF771

Column: srep21181-s9.xls-Female_biased-Unnamed_48
Caption: Supplementary Dataset 8
Genes (373): ABHD17A, ABHD8, ACHE, ADAP1, ADIRF, ADRM1, AIP, ALKBH7, ANTKMT, AP2S1, APLP1, APOD, APRT, ARHGDIG, ARL2, ARL6IP4, ASPDH, ASPHD1, ATF5, ATP5F1D, ATP6V0C, AURKAIP1, BAD, BBLN, BCAM, BCL7C, BLOC1S1, BOK, BST2, C12orf57, C19orf25, C19orf81, C1orf122, C8orf82, CA4, CADM4, CALB2, CALY, CAMK2N2, CARMIL2, CCDC106, CCDC124, CCNO, CD320, CDC42EP1, CDKN1C, CEND1, CENPB, CENPX, CFAP73, CHADL, CHGA, CHLSN, CITED4, CLEC11A, CLEC3B, CLTB, CNDP1, CNTNAP4, COL4A5, COL9A2, COL9A3, COX4I1, COX4I2, COX5B, COXFA4L2, CPLX1, CRABP1, CRABP2, CRIP2, CSDC2, CSNK1G2, CUEDC2, CYGB, DEAF1, DEGS2, DGCR6L, DNPH1, DOHH, DPM3, DPP7, DRAP1, DYSF, E2F1, ECSIT, EDF1, EEF1A2, EEF1G, EIF3G, ELOB, EMC10, EMC6, EML2, EPN1, ERMN, EXOSC5, FAM163B, FAM174A, FAM174C, FAM89B, FAU, FBXL15, FBXL16, FBXO2, FBXW5, FIS1, FKBP8, FNDC10, FOXO6, FRZB, FUT5, FXYD7, GADD45G, GADD45GIP1, GAL3ST1, GAMT, GAS6, GJC2, GOLGA7, GP1BB, GPR137, GPR37, GSTM1, GSTP1, GUK1, H1-10, H2AC25, H2AX, H3-5, HAGH, HAGHL, HAPLN2, HBQ1, HCFC1R1, HES4, HES6, HLA-A, HLA-B, HPCAL1, HRAS, HRH3, HSPB1, ICAM2, ICAM5, ID1, IGSF8, INAFM1, ISG15, ITPKA, JMJD8, JOSD2, KCTD13, LAGE3, LAMTOR4, LENG1, LGI3, LIME1, LIN7B, LIPE, LMTK1, LMTK3, LOC730098, LRRC24, LSM4, LSR, LY6E, LY6H, MACROD1, MAF1, MAG, MAL, MAP1LC3A, MAP2K2, MAP3K10, MAPK8IP1, MAPK8IP2, MARCHF2, MATK, MCRIP1, MCRIP2, MDK, MED10, METTL26, MFSD12, MICOS13, MID1IP1, MIF, MISP3, MPG, MRPL34, MRPL41, MRPL54, MRPS34, MT1F, MT1G, MTLN, MVD, MYH14, MYL9, MYMK, MZT2A, MZT2B, NAA38, NANOS3, NAPRT, NDRG1, NDUFA11, NDUFA13, NDUFA2, NDUFA3, NDUFB7, NDUFB8, NDUFC2-KCTD14, NDUFS6, NDUFS7, NGFR, NHERF2, NICOL1, NKX6-2, NME1, NME3, NOL3, NOP53, NOSIP, NPB, NPDC1, NR1D1, NRGN, NRN1, NT5C, NTHL1, NUBP2, OAZ1, OTUB1, PAFAH1B3, PAK4, PAM16, PAQR6, PAXX, PCSK1N, PDZD4, PET100, PEX16, PFDN2, PFN1, PGAM2, PGRMC1, PHLDA3, PHPT1, PHYHIP, PIN1, PLPP2, PNMT, PODXL2, POLR2I, POLR2L, PPP1R12C, PPP1R14A, PRDX5, PRKAR1B, PRKCSH, PRR7, PRRT1, PSD, PSENEN, PSMG3, PTGDS, PTMA, PTMS, PVALB, PWWP2B, RAB11B, RABAC1, RAC3, RAD23A, RBM42, REX1BD, RGS14, RHBDL1, RNASEK, RNF126, RNF187, RNH1, ROMO1, RPL13, RPL18, RPL28, RPL29, RPL35, RPL36, RPL37A, RPL8, RPRML, RPS15, RPS16, RPS19, RPS19BP1, RPS9, RPSA, RTL8C, S1PR5, SBF1, SCN1B, SDHAF1, SELENOM, SELENOW, SEMA3B, SEMA7A, SEPTIN4, SEPTIN5, SEZ6L2, SF3A2, SFRP1, SGTA, SIGIRR, SIRT2, SLC25A10, SLC33A2, SMIM10L2B, SNCB, SNCG, SPATC1L, SPEF1, SPHK2, SPINT2, SPSB3, SSBP4, SSNA1, STATH, STIMATE-MUSTN1, STMN1, STMN3, STMN4, STUB1, SYNGR2, SYP, SYT5, TAX1BP3, TELO2, TFPT, TIMM13, TLE5, TMC6, TMEM121, TMEM151A, TMEM204, TMEM240, TMEM278, TMEM59L, TMSB10, TMUB1, TNNT1, TPPP3, TPRN, TRAPPC6A, TRIM41, TRIR, TRMT112, TSR3, UBE2S, UBXN1, UBXN6, UQCR11, VPS51, VSTM2L, VWA1, WNT6, YJEFN3, YPEL3, ZNF428, ZNF524, ZNF579, ZNF771

Column: srep21181-s9.xls-Female_biased-Unnamed_52
Caption: Supplementary Dataset 8
Genes (103): ACTA2, ANTKMT, ARHGAP36, ATP5F1D, AURKAIP1, BCAM, BHLHE22, BSG, C11orf96, C12orf57, CCDC124, CCDC85B, CEBPB, CHGA, CITED2, CLDN5, CLEC3B, CLMP, CNTN5, COX5B, COXFA4L2, CRABP1, CUX1, DGCR6L, DPT, ECI1, EEF1A2, EEF2, EMILIN3, ESRRG, FAM163B, FBLN7, FIMP1, FKBP8, FRZB, GADD45B, GADD45GIP1, GP1BB, GSTA1, H1-10, H2AC25, HS3ST1, IGFBP2, IRF2BP1, ISG15, ITM2A, JUND, LOC730098, LRRTM1, MAB21L1, MAFB, MAP1S, METRN, MYL3, MYL9, MZT2B, NAA38, NAPRT, NDUFA13, NDUFB7, NFIC, NFIX, NGB, NHERF2, NOP53, NPY2R, NUBP2, PAFAH1B3, PCP4, PCSK1N, PDZD4, PENK, PLK5, PRDM8, PVALB, RADIL, RCN3, REEP6, ROMO1, RPL18, RPL29, RPL35, RPL36, RPP25, RPS15, RPS9, RRAS, RSPO2, SCAND1, SELENOM, SNCB, SRL, STIMATE-MUSTN1, SYT6, TAGLN, TIMM13, TMEM160, TPGS1, TRPC3, TUBB6, UBALD1, ZNF771, ZNF787

Column: srep21181-s7.xls-Female_biased-Unnamed_12
Caption: Supplementary Dataset 6
Genes (170): ABCA2, ADAM11, ADD2, ADGRB2, ADGRL1, AMER3, ANXA6, AP2A1, APLP1, ARHGAP19, ARHGEF11, ASPHD2, BHLHE40, C1orf216, CA4, CACNA1H, CACNB1, CADM3, CALY, CAMKK1, CELSR2, CHD5, CHGB, CHRM1, CHRNB2, CLSTN1, COL26A1, CPNE5, CRACDL, CREG2, CX3CL1, DAGLA, DAPK3, DCTN1, DGCR2, DISP2, DLG3, DNM1, DOC2A, DOCK3, DUSP6, EDC4, EFNA4-EFNA3, EFNB3, EPHB6, EXOSC6, FAM171A2, FAM234B, FZR1, GABBR2, GABRD, GALNT9, GAS7, GFRA2, GGA3, GPRASP1, GPRIN1, GRIK3, GRIN1, GRM2, HS3ST2, IGSF8, INF2, INTS1, IRGQ, KCNJ4, KCNJ9, KIAA0513, KLC2, L1CAM, LARP1, LGI3, LHFPL4, LMTK1, LMTK2, LPCAT4, LRFN3, LRRC4, LRTM2, LYNX1, LZTS1, MADD, MAP1B, MAPK8IP3, MAPT, MAST1, MAST3, MBOAT7, MFSD12, MGAT5B, MYCBP2, MYH10, NACAD, NCDN, NCKIPSD, NECTIN1, NGEF, NPDC1, NPTX1, NPTXR, NUMBL, OPRD1, PDE1B, PDE2A, PEG3, PELI3, PHAF1, PHF24, PHYHIP, PLBD2, PLEKHA6, PLXNA1, PNMA3, PNMA8B, POMK, PRKCD, PRPF19, PTPN5, PTPRS, RAB40C, RANGAP1, RAP1GAP, RASGRF1, RASL10A, RCOR2, RTL10, RTN4R, RTN4RL1, RTN4RL2, RUSC1, RUSC2, SEC14L5, SEMA7A, SIN3B, SLC12A5, SLC24A2, SLC27A4, SLC3A1, SLC6A7, SLC7A5, SLIT1, SLITRK1, SOWAHB, SPRN, SPTAN1, SPTBN2, STX1B, STXBP1, SV2A, SYN1, SYNGR1, SYNGR3, SYT7, TANC2, TBC1D24, TLN2, TMEM130, TMEM151A, TMEM240, TMEM278, TMEM59L, TOLLIP, TOMM34, TPPP, TTYH3, TYRO3, UBE2O, YWHAH, ZDHHC8, ZNF483

Column: srep21181-s7.xls-Female_biased-Unnamed_28
Caption: Supplementary Dataset 6
Genes (591): AAK1, AARS1, ABCA3, ABR, ACKR1, ACTN1, ACVR1B, ADAM22, ADAM23, ADARB1, ADCY1, ADD2, ADGRA1, ADGRB2, ADGRL2, ADRA1B, ADRA1D, AFTPH, AHNAK2, AKAP12, AKAP6, AKT3, AMER3, AMIGO1, AMPH, ANK2, ANKRD50, ANKRD52, AP2A1, AP3B2, AP3D1, APBA1, APBA2, APP, AREL1, ARFGEF2, ARFGEF3, ARHGAP19, ARHGAP20, ARHGAP32, ARHGAP44, ARHGEF11, ARHGEF7, ARHGEF9, ARK2C, ARNT2, ASH1L, ASTN1, ATCAY, ATP13A2, ATP1A1, ATP1A3, ATP2A2, ATP2B1, ATP2B2, ATP2B3, ATP2B4, ATP6V0A1, ATP6V1B2, ATP6V1C1, ATP8A2, ATP9A, ATRN, ATRNL1, B4GALT5, BHLHE40, BLTP2, BRPF3, BSN, BTBD9, BTRC, C1QL3, C1orf115, C1orf216, C4orf50, CAB39, CACNA1B, CACNA1E, CACNA1G, CACNA1I, CACNB1, CACNG8, CADM3, CADPS, CADPS2, CALN1, CAMK1D, CAMKK1, CAMKK2, CAMSAP1, CCDC184, CCKBR, CCND2, CD99L2, CDH13, CDK5R1, CDKL5, CDS2, CDYL2, CELF2, CELSR2, CEP170B, CEP72, CHAC1, CHD5, CHGA, CHGB, CHRM1, CHRM3, CHRM4, CHRNB2, CHST15, CIT, CKAP5, CLCN4, CLCN6, CLSTN1, CLSTN2, CLSTN3, CLTC, CMIP, CMTM4, CNKSR2, CNNM1, CNTNAP1, CNTNAP2, CPEB3, CPLX2, CPNE4, CPNE5, CRACDL, CREG2, CUX2, CX3CL1, CYFIP2, CYP26B1, DAGLA, DCLK1, DCTN1, DDX6, DIRAS1, DIRAS2, DISP2, DLG3, DLGAP1, DLGAP2, DMXL2, DNAJC5, DNAJC6, DNM1, DOCK3, DOK6, DPP6, DRD1, DRP2, DYNC1H1, DYNC1I1, EFNA4-EFNA3, EFNA5, EFR3B, EGR3, EGR4, EHD3, EIF4G3, ELFN2, ENC1, ENO2, ENTPD4, EPB41L1, EPB41L3, EPHA4, EPHB6, ERC2, EXTL3, FAIM2, FAM131B, FAM135B, FAM168B, FAM234B, FBXL18, FBXO34, FBXO41, FHOD3, FOCAD, FOXK1, FRMPD4, FRY, FSTL4, GABBR2, GALNT17, GAS7, GBF1, GFOD1, GFRA2, GGA3, GLS, GLT1D1, GPR158, GPR176, GPR21, GPR26, GPRASP1, GPRASP2, GRAMD1B, GRIA1, GRIA3, GRIK3, GRIN1, GRIN2A, GRIN3A, GRM2, GRM5, GSK3B, HAPLN4, HCN1, HEATR5B, HECTD1, HECTD4, HECW1, HECW2, HERC1, HERC2, HERC3, HIPK4, HIVEP2, HK1, HMGCR, HOMER1, HRH2, HS6ST3, HSPA12A, HTR2A, HTR6, HTT, HUNK, HUWE1, HYOU1, ILRUN, INPP4A, INPP5F, IPCEF1, IQSEC1, IQSEC2, IQSEC3, IRGQ, ISLR, ITPR1, JADE2, JAKMIP1, KALRN, KCNA1, KCNA2, KCNA6, KCNB1, KCNC1, KCNC3, KCNH1, KCNH5, KCNJ3, KCNJ4, KCNJ9, KCNQ2, KCNQ3, KCNQ5, KCNS1, KCNV1, KDM5C, KIAA0513, KIAA1549, KIAA1549L, KIDINS220, KIF1B, KIF21A, KIF21B, KIF3C, KLC1, KLC2, KLHDC10, KLHL11, KRTAP5-2, KSR2, L1CAM, LARGE1, LARP1, LHFPL4, LINGO1, LMTK2, LONRF2, LRFN2, LRFN5, LRRC4, LRRC4C, LRRC55, LRTM2, LSM14B, LUZP1, LYNX1, LZTS1, MADD, MAFG, MAGEE1, MAGI1, MAP1A, MAP1B, MAP2K4, MAP3K9, MAPK1, MAPK9, MAPT, MARCHF4, MARCHF6, MAS1, MAST1, MAST3, MCHR1, MEF2D, MFSD6, MGAT5, MICAL2, MPPED1, MPRIP, MRTFB, MTMR4, MYCBP2, MYH10, MYO5A, MYT1L, NALF1, NAPB, NBEA, NCDN, NCEH1, NCOA6, NDEL1, NDRG3, NDRG4, NECTIN1, NEFH, NEFM, NELL1, NELL2, NFASC, NGEF, NMNAT2, NOS1AP, NPTX1, NPTX2, NPTXR, NR1D2, NR4A2, NRXN3, NSF, NT5DC3, NUAK1, NWD2, OPCML, OPN1SW, OPN3, OR14I1, OR2W3, PACSIN1, PAFAH1B1, PAK1, PAK5, PCDH1, PCDH19, PCDH7, PCNX2, PCSK2, PDE1B, PDE2A, PDE4A, PDP1, PEG10, PEG3, PEX5L, PGAP4, PGBD5, PHACTR1, PHF24, PHYHIP, PI4KA, PIANP, PIP4K2C, PITPNM3, PKNOX2, PLBD2, PLCL2, PLK2, PLXNA1, PLXNA2, PLXNA4, PNMA3, PNMA8A, PNMA8B, POLR2A, POLR3A, POMK, PPL, PPM1H, PPP1R9A, PRICKLE1, PRICKLE2, PRKCB, PRKCD, PRKCE, PRKCG, PRKCQ, PRKN, PRMT8, PRPF8, PRRG3, PSD3, PTK2B, PTPN5, PTPRN, PTPRN2, PTPRS, PTPRT, RAB11FIP5, RAB15, RAB3A, RAB3C, RAB3GAP1, RAB6B, RANGAP1, RAP1GAP2, RAPGEF2, RAPGEF5, RASGEF1A, RASGRF1, RASGRF2, RBFOX1, RBFOX2, REPS2, RFPL1, RFTN1, RGMB, RHOBTB2, RIMBP2, RIMS3, RNF145, RNF157, RNMT, RPH3A, RPL36A-HNRNPH2, RTL10, RTL6, RTN4RL1, RUSC1, RUSC2, RYR2, SACS, SATB2, SBNO1, SCAMP5, SCN1A, SCN2A, SCN2B, SCN3B, SCN4B, SCN8A, SEMA7A, SEZ6, SEZ6L, SEZ6L2, SGSM1, SHC3, SHISA7, SHISAL1, SIK2, SIPA1L2, SLC12A5, SLC23A2, SLC24A2, SLC25A12, SLC2A3, SLC30A3, SLC35F3, SLC36A1, SLC38A1, SLC38A8, SLC3A1, SLC45A4, SLC60A1, SLC6A17, SLC6A7, SLC8A2, SLC8A3, SLC9A1, SLC9A6, SLIT1, SLIT3, SLITRK1, SLITRK5, SNAP91, SNX30, SORCS1, SORCS3, SORL1, SORT1, SOWAHB, SPHKAP, SPRN, SPRYD3, SPTAN1, SPTBN2, SRGAP3, SRRM4, SSTR2, ST8SIA3, STAC2, STS, STUM, STX1B, STXBP1, STXBP5, STXBP5L, STYK1, SULT4A1, SUSD1, SV2A, SV2B, SV2C, SVOP, SYBU, SYN1, SYN2, SYNGAP1, SYNGR1, SYNJ1, SYT1, SYT12, SYT13, SYT2, SYT3, SYT7, TANC2, TBC1D24, TBC1D30, TBC1D8, TBC1D9, TBR1, TCF20, TENM3, TENM4, THRB, TLN2, TM9SF4, TMEM121B, TMEM130, TMEM132D, TMEM179, TNPO3, TP53BP1, TPPP, TRIM37, TRIO, TRPM2, TSPYL1, TSPYL5, TTBK2, TTC9, TUBA4A, TUBB2A, TUBGCP4, UBE2O, UBE3C, UBFD1, UBQLN2, UNC13A, UNC5A, UNC79, USP11, USP22, USP9X, VAT1L, VPS13D, VPS53, VWA7, WDR37, WDR47, WDR7, WDR82, WNK2, WSCD2, XYLT1, YWHAG, YWHAH, ZDHHC22, ZFYVE9

Column: srep21181-s7.xls-Female_biased-Unnamed_32
Caption: Supplementary Dataset 6
Genes (282): ABCA2, ACKR1, ACTN2, ADAM23, ADAMTS4, ADCY1, ADD2, AMER3, AMIGO1, ANK2, ANK3, ANLN, ANXA6, AP3B2, APBA1, APLP1, APP, ARHGAP19, ARHGEF11, ATCAY, ATP1A1, ATP2B2, ATP2B3, ATP2B4, ATP8A2, ATRN, BSN, C1orf115, CACNA1B, CACNA1E, CACNA1I, CACNG8, CADM3, CAMK1G, CAMKK1, CAMSAP1, CARNS1, CELSR2, CEP72, CHD5, CHGA, CHGB, CHRM1, CHRNB2, CHST15, CIT, CKAP5, CLDN11, CLSTN1, CNDP1, CNNM1, CNP, CNTN2, CNTNAP1, CNTNAP2, COG1, COL4A5, COPG1, CPNE4, CRACDL, CREG2, CX3CL1, DCTN1, DDX24, DHCR24, DLG3, DNM1, DOCK3, DOCK9, DPP6, DPYSL2, DPYSL5, DTX4, DYNC1H1, EFNA5, EFNB3, EIF4G3, ELFN2, ELMO1, ELOVL1, ENPP2, EPB41L3, ERC2, ERICH3, FA2H, FAM234B, FRY, FSTL4, GABBR2, GAS7, GFOD1, GFRA2, GGA3, GJB1, GLDN, GLG1, GPR37, GPR62, GPRASP1, GRAMD1B, GRIA1, GRIA3, GRIK3, GRIN1, GRIPAP1, HERC1, HHIP, HS3ST2, HSPA12A, HSPA2, INPP5F, IRGQ, JAKMIP1, JAM3, KALRN, KCNJ4, KCNJ9, KCNQ5, KCNS1, KIAA0408, KIAA0513, KIAA1549L, KIF3A, KLC1, KLK6, KPNA6, L1CAM, LARP1, LGI3, LHFPL4, LMTK2, LONRF2, LRRC4, LRRC4C, MADD, MAG, MAGEE1, MAP1A, MAP1B, MAP2K4, MAP6D1, MAPT, MAST3, MFSD6, MOG, MRTFB, MTMR4, MYCBP2, MYH10, MYRF, NACAD, NCALD, NCAM1, NCDN, NECTIN1, NEFH, NEFM, NFASC, NGEF, NMNAT2, NMT1, NOLC1, NOS1AP, NPC1, NPTX1, NPTXR, NT5DC3, OPRL1, PDE1B, PEG10, PEG3, PEX5L, PGBD5, PHACTR1, PHAF1, PHF24, PHYHIP, PIP4K2C, PLBD2, PLCH1, PLK2, PLP1, PLXNA1, PLXNA2, PNMA3, PNMA5, PNMA8A, PNMA8B, PPFIA2, PPL, PPM1H, PPP1R9A, PRDM2, PRICKLE1, PRICKLE2, PRKCD, PRKCG, PRPF19, PRRG3, PTER, PTK2B, PTPRS, PTPRT, RAB3GAP1, RANGAP1, RAPGEF2, RAPGEF5, RASGRF1, RASGRF2, RCOR2, RNFT2, ROCK2, RPL36A-HNRNPH2, RTL10, SBNO1, SCN2B, SCN3B, SEC14L5, SEMA4D, SEMA7A, SEZ6, SEZ6L, SH3BP5, SHISA7, SIK3, SIRPA, SLC12A5, SLC24A2, SLC31A2, SLC5A11, SLC6A7, SLIT1, SLIT2, SLITRK1, SORT1, SPRN, SPTAN1, SPTBN1, SPTBN2, SPTLC2, SRPRA, SRRM4, STX1B, STXBP1, STYK1, SUN2, SV2A, SYN1, SYN2, SYNGR1, SYNGR3, SYT1, SYT17, SYT7, TANC2, TCF20, TENM3, TESPA1, TF, TGOLN2, TLN2, TMEFF2, TMEM127, TMEM130, TMEM144, TMEM151A, TMEM268, TMEM63A, TOMM34, TP53BP1, TPPP, TUBB2A, TYRO3, UBE2O, UBQLN2, UGT8, UNC13A, USP2, USP22, YWHAH, ZDHHC9, ZNF483

Column: srep21181-s7.xls-Female_biased-Unnamed_36
Caption: Supplementary Dataset 6
Genes (389): AARS1, ACVR1B, ADAM23, ADAMTS4, ADD2, ADGRL2, ADRA1D, AFTPH, AMIGO1, AMOTL2, ANK2, ANK3, AP2B1, AP3B2, APBA1, APP, AREL1, ARFGEF2, ARFGEF3, ARHGAP19, ARHGAP20, ARHGAP32, ARHGEF7, ARID5B, ARL4D, ASPHD2, ATP1A1, ATP1A3, ATP2A2, ATP2B1, ATP2B2, ATP2B3, ATP2B4, ATP6V1B2, ATP6V1C1, ATP8A2, ATP9A, ATRN, B3GALT2, B4GALT5, BHLHE40, BSN, BTRC, C1QL3, C1orf115, C1orf216, CACNA1B, CACNA1E, CACNB1, CADM3, CAMKK1, CCKBR, CCND2, CDH8, CDK5R1, CDS2, CELSR2, CHGB, CHRM1, CHRM3, CHRM4, CHRM5, CHRNB2, CKAP5, CLCN4, CLSTN1, CLSTN2, CLSTN3, CLTC, CNKSR2, CNST, CNTN2, CNTNAP1, COL4A5, CRACDL, CSNK2A3, CX3CL1, CYP26B1, DCTN1, DDX24, DHCR24, DIRAS2, DLG3, DLGAP1, DMXL2, DNAJC6, DNM1, DOCK3, DOCK9, DRD1, DUSP6, DYNC1H1, DYNC1I1, EHD3, ELMO1, ENC1, ENO2, ENPP2, EPB41L3, EPHA4, ETS2, EXOSC6, EXTL3, FA2H, FAM131B, FAM234B, FBXO34, FGF14, FKBP1C, FOCAD, FRMPD4, FRY, FSTL4, GABBR2, GALNT17, GAS7, GBF1, GFRA2, GGA3, GLS, GLT1D1, GPR158, GPR26, GPRASP1, GRAMD1B, GRIK3, GRIN2A, GRIN3A, GRM2, GRM5, GSK3B, HCN1, HEATR5B, HECTD1, HECW2, HERC1, HERC2, HIVEP2, HK1, HMGCR, HOMER1, HRH2, HSPA12A, HSPA5, HTR1E, HTR2A, INSYN2B, IPCEF1, IRGQ, ISLR, ITPR1, JCAD, KAT7, KCNA1, KCNA4, KCNA6, KCNB1, KCNH1, KCNJ4, KCNK1, KCNQ5, KCNV1, KDM5C, KIAA1549L, KIDINS220, KIF3C, KLF10, KLHL11, KRTAP5-2, L1CAM, LARP1, LGI3, LHFPL4, LMTK2, LONRF2, LRRC4, LRRC4C, LSM14B, LUZP1, MADD, MAGEE1, MAP1B, MAP2K1, MAP2K4, MAPK1, MAPT, MARCHF6, MCHR2, MEF2D, MET, MFSD6, MICAL2, MPRIP, MRTFB, MTMR4, MTOR, MYADM, MYCBP2, MYH10, MYLIP, MYRF, MYT1L, NAP1L2, NBEA, NCALD, NCEH1, NCOA7, NDEL1, NDRG3, NECTIN1, NELL1, NELL2, NEUROD6, NFASC, NGEF, NLK, NMNAT2, NOL4, NOS1AP, NPC1, NPTX1, NPTXR, NRXN3, NT5DC3, NUAK1, NWD2, OPCML, OPN3, OR14I1, P2RX7, PAK1, PAK5, PCDH1, PCDH10, PCDH7, PCDH8, PCDH9, PCDHAC2, PCSK2, PDE1B, PDP1, PEG3, PENK, PGAP4, PGBD5, PHF24, PI4KA, PIK3R1, PIP4K2C, PLCL2, PLEKHM3, PLK2, PLPPR4, PLXNA2, PLXNA4, PNMA1, PNMA8A, POLR2A, POLR3A, POMK, PPFIA2, PPL, PPM1H, PRDM2, PRICKLE1, PRICKLE2, PRKCD, PRKCE, PRKCG, PRKCQ, PRPF8, PTPRD, PTPRK, PTPRO, PTPRT, PUM1, RAPGEF2, RAPGEF5, RASGRF1, RASGRP1, RBFOX1, RELCH, RFTN1, RGMB, RPL36A-HNRNPH2, RTN1, RTN4RL1, RYR2, SBNO1, SCN2A, SCN3B, SCN8A, SEC14L5, SEMA4F, SEMA7A, SEZ6, SEZ6L, SEZ6L2, SH3BGRL2, SH3BP5, SIAH2, SIK3, SIPA1L2, SLC12A5, SLC24A2, SLC25A12, SLC2A3, SLC36A1, SLC39A10, SLC3A1, SLC4A10, SLC5A11, SLC60A1, SLC6A17, SLC71A1, SLC7A1, SLC8A2, SLC9A6, SLIT1, SLITRK1, SLITRK5, SNAP91, SNX30, SORL1, SORT1, SOWAHB, SPTAN1, SRGAP2C, SSTR1, SSTR2, ST8SIA3, STRIP1, STXBP1, STXBP5, STYK1, SUN2, SUSD6, SV2A, SV2B, SVOP, SYN1, SYN2, SYNGAP1, SYNJ1, SYT1, SYT7, TANC2, TBC1D9, TBR1, TCF20, TENM3, THRB, TLN2, TMEFF2, TMEM121B, TMEM127, TMEM130, TMEM132D, TP53BP1, TPBG, TRAPPC10, TSPYL1, TSPYL5, TTBK2, TUBA4A, TUBB4A, UBE2O, UBE2QL1, UBQLN2, UBR3, UNC13A, USP32, USP9X, VLDLR, WASF1, WDR47, WDR7, WDR82, WSCD2, XYLT1, YWHAG, YWHAH, ZBTB18, ZBTB38, ZFYVE9, ZNF365, ZNF436, ZNF483, ZNF697
